Paper: PMC12260624
Source: Rummagene, which extracts columns of genes from supplementary tables. Genes are given as human symbols even where the study used another organism, and not in the table's order.

Column: cmh-2024-1068-Supplementary-Table-1.pdf-0-ADA
Genes (18): ARRB1, GRK2, ADCY9, CALCA, ADCY5, ENTPD1, ADORA1, ADK, ADORA2A, ALDH7A1, VIP, GPI, ADO, AKT1, ALB, ADCY7, AGPS, ATP12A

Column: cmh-2024-1068-Supplementary-Table-1.pdf-0-ENTPD3
Genes (19): GDNF, GNB1, GNG2, FOS, GPR88, GNA15, MAPK1, GABBR1, GNA11, GCG, ENTPD8, PPARG, GRM1, NGF, NECAB2, GPR37, FOXP3, GABRR3, GFAP

Column: cmh-2024-1068-Supplementary-Table-1.pdf-0-NPY
Genes (18): NTS, P2RX5, P2RY12, P2RX7, CYBB, P2RY13, NT5E, P2RX4, P2RY11, NTRK2, P2RX3, SLC6A3, SP9, P2RX1, P2RY14, P2RY1, GNAS, P2RX2

Column: cmh-2024-1068-Supplementary-Table-1.pdf-0-TAC1
Genes (18): ADCY1, VIPR1, ADCY2, ADCY8, ADCY6, TH, ADCY3, PTGS2, WDTC1, ADORA2B, VEGFA, TNF, TRIM33, ADCY4, COL3A1, USP4, CASP1, GNB3

Column: cmh-2024-1068-Supplementary-Table-1.pdf-0-BDNF
Genes (18): CYTH2, CALM3, CXCR4, ADA2, CCL3, ENTPD3, EDN1, CXCL8, COMT, CST7, CASP3, GPR84, LAG3, CNR1, ENTPD2, DRD2, CREB1, CCR7

Column: cmh-2024-1068-Supplementary-Table-1.pdf-0-GRM2
Genes (18): LTBP1, GTF2E1, NOS3, LTBP3, IL6, MAOB, HCRT, GRM5, IL10, PTGER4, APP, MPO, NPS, INS, LTBP2, MAPK3, IFITM5, KNG1

Column: cmh-2024-1068-Supplementary-Table-1.pdf-0-P2RY2
Genes (18): CD81, PDYN, PDE4A, SCT, P2RY6, SPTB, REN, RBFOX3, RPIA, SPTAN1, RAPGEF3, PNP, SAG, SLC29A1, PPP1R1B, SLC29A2, P2RY4, PANX1

Column: cmh-2024-1068-Supplementary-Table-2.pdf-0-Gene_name
Genes (38): AGPS, TRIM33, PPARG, VEGFA, P2RY6, MAOB, SPTAN1, GABRR3, ADORA1, GPR84, ADORA2B, PTGER4, CYTH2, GTF2E1, ADCY4, NTS, GNB3, PDE4A, RPIA, CREB1, ENTPD2, SLC6A3, NT5E, BDNF, CXCL8, MAPK1, RAPGEF3, ADO, ALDH7A1, ADA, PNP, GNAS, KNG1, P2RX4, MAPK3, VIPR1, GNB1, P2RY4

Column: cmh-2024-1068-Supplementary-Table-3.pdf-0-Genes
Genes (27): ACER1, SAA2, MT1M, MT1G, FABP4, MT1F, CRHBP, MT1H, RD3L, ACKR5, MARCO, CLEC1B, PEBP4, STAB2, SMR3A, CLEC4M, CYP26A1, PNMA6F, ANKFN1, CIDEA, CYP2C19, BMP10, NDST3, VIPR1, COLEC10, ANGPTL7, GNRH2
